Paper: PMC4057911
Gene lists read by software from the paper's tables and supplementary files (Rummagene). Names were converted to human gene symbols, whatever the organism studied; row order is not kept.

Column: 1752-4458-8-21.nxml--Unnamed_0
Caption: Table **2**  Clinical diagnoses of individuals under inpatient treatment orderN (%)F0F1F2F3F4F6F7F8G4Total
Genes (6): ATP5PF, C6orf47, F2, F3, F7, F8
